Source: Rummagene, which extracts columns of genes from supplementary tables. Genes are given as human symbols even where the study used another organism, and not in the table's order.

Genes (6): NBPF14 NBPF15 PPIAL4A PPIAL4D PPIAL4E PPIAL4F
Column: 41408_2022_699_MOESM4_ESM.xlsx-Sheet1-1q21_2
Caption: male patients (Fig. 1C). We further compared our results with TCGA AML (n = 6**7**)  Supplemental Table 7

Genes (12): C21orf58 COL18A1 COL6A1 COL6A2 FTCD LSS MCM3AP PCBP3 POFUT2 SLC19A1 SPATC1L YBEY
Column: 41408_2022_699_MOESM4_ESM.xlsx-Sheet1-21q22_3
Caption: male patients (Fig. 1C). We further compared our results with TCGA AML (n = 6**7**)  Supplemental Table 7

Genes (18): ALS2CL CCDC12 CDC25A CSPG5 DHX30 ELP6 KIF9 KLHL18 MAP4 MYL3 NBEAL2 PRSS50 PTH1R PTPN23 SCAP SETD2 SMARCC1 TMIE
Column: 41408_2022_699_MOESM4_ESM.xlsx-Sheet1-3p21_31
Caption: male patients (Fig. 1C). We further compared our results with TCGA AML (n = 6**7**)  Supplemental Table 7

Genes (5): OR4C11 OR4C16 OR4C6 OR4P4 OR4S2
Column: 41408_2022_699_MOESM4_ESM.xlsx-Sheet1-11q11
Caption: male patients (Fig. 1C). We further compared our results with TCGA AML (n = 6**7**)  Supplemental Table 7

Genes (11): ANKLE2 CHFR GOLGA3 PGAM5 PXMP2 ZNF10 ZNF140 ZNF26 ZNF268 ZNF605 ZNF84
Column: 41408_2022_699_MOESM4_ESM.xlsx-Sheet1-12q24_33
Caption: male patients (Fig. 1C). We further compared our results with TCGA AML (n = 6**7**)  Supplemental Table 7

Genes (150): ABRACL ACAT2 ADAT2 ADGB ADGRG6 AFDN AGPAT4 AHI1 AIG1 AKAP12 ARFGEF3 ARID1B BCLAF1 C6orf118 C6orf120 CCDC170 CCDC28A CCR6 CEP43 CITED2 CLDN20 CNKSR3 DACT2 DCPH1 DLL1 DYNLT1 DYNLT2 ECT2L EPM2A ERMARD ESR1 EZR FAM120B FBXO30 FBXO5 FNDC1 FRMD1 FUCA2 GINM1 GPR31 GRM1 GTF2H5 HEBP2 HECA HIVEP2 IFNGR1 IGF2R IL20RA IL22RA2 IPCEF1 IYD KATNA1 KIF25 LATS1 LPA LRP11 LTV1 MAP3K4 MAP3K5 MAP7 MAS1 MPC1 MRPL18 MTFR2 MTHFD1L MTRF1L MYB MYCT1 NHSL1 NMBR NOX3 NUP43 OLIG3 OPRM1 PACRG PBOV1 PCMT1 PDE10A PDE7B PERP PEX3 PEX7 PHACTR2 PHF10 PLAGL1 PLEKHG1 PLG PNLDC1 PPIL4 PPP1R14C PRKN PRR18 QKI RAB32 RAET1E RAET1G RAET1L REPS1 RGS17 RMND1 RNASET2 RPS6KA2 RSPH3 SAMD5 SASH1 SCAF8 SERAC1 SF3B5 SFT2D1 SHPRH SLC22A1 SLC22A2 SLC22A3 SLC35D3 SMOC2 SNX9 SOD2 STX11 STXBP5 SUMO4 SYNE1 SYNJ2 SYTL3 TAB2 TAGAP TBXT TCP1 TFB1M THBS2 TIAM2 TMEM181 TMEM242 TNFAIP3 TTLL2 TULP4 TXLNB ULBP1 ULBP2 ULBP3 UNC93A UST UTRN VIP VTA1 WDR27 WTAP ZBTB2 ZC2HC1B ZC3H12D ZDHHC14
Column: 41408_2022_699_MOESM4_ESM.xlsx-Sheet1-6q27
Caption: male patients (Fig. 1C). We further compared our results with TCGA AML (n = 6**7**)  Supplemental Table 7

Genes (467): ABLIM3 ACSL6 ADAM19 ADAMTS19 ADAMTS2 ADRA1B ADRB2 AFAP1L1 AFF4 ALDH7A1 ANKHD1 ANKHD1-EIF4EBP3 ANXA6 APBB3 ARAP3 ARHGAP26 ARHGEF37 ARL10 ARSI ATOX1 ATP10B ATP6V0E1 B4GALT7 BNIP1 BOD1 BRD8 BTNL3 BTNL8 BTNL9 C1QTNF2 C5orf15 C5orf24 C5orf46 C5orf47 C5orf52 C5orf58 C5orf63 CAMK2A CAMLG CANX CATSPER3 CBY3 CCDC69 CCNG1 CCNI2 CCNJL CD14 CD74 CDC23 CDC25C CDC42SE2 CDHR2 CDKL3 CDX1 CEP120 CHSY3 CLINT1 CLK4 CLTB CNOT6 CNOT8 COL23A1 CPEB4 CPLX2 CREBRF CSF1R CSF2 CSNK1A1 CSNK1G3 CTNNA1 CTXN3 CXCL14 CXXC5 CYFIP2 CYSTM1 DBN1 DCANP1 DCTN4 DDX41 DDX46 DELE1 DIAPH1 DMXL1 DNAJC18 DND1 DOCK2 DOK3 DPYSL3 DRD1 DTWD2 DUSP1 EBF1 ECSCR EFCAB9 EGR1 EIF4E1B EIF4EBP3 ERGIC1 ETF1 F12 FABP6 FAF2 FAM114A2 FAM13B FAM153A FAM170A FAM193B FAM53C FAT2 FAXDC2 FBLL1 FBN2 FBXO38 FBXW11 FCHSD1 FGF1 FGF18 FGFR4 FLT4 FNDC9 FNIP1 FOXI1 FSTL4 FTMT G3BP1 GABRA1 GABRA6 GABRB2 GABRG2 GABRP GALNT10 GARIN3 GDF9 GEMIN5 GFPT2 GFRA3 GLRA1 GM2A GMCL2 GNPDA1 GPR151 GPRIN1 GPX3 GRAMD2B GRIA1 GRK6 GRM6 GRPEL2 GRXCR2 HAND1 HARS1 HARS2 HAVCR1 HAVCR2 HBEGF HDAC3 HIGD2A HINT1 HK3 HMGXB3 HMHB1 HMMR HNRNPA0 HNRNPAB HNRNPH1 HRH2 HSD17B4 HSPA4 HSPA9 HTR4 IGIP IK IL12B IL13 IL17B IL3 IL4 IL5 IL9 INSYN2B IRF1 IRGM ISOC1 ITK JADE2 JAKMIP2 KCNIP1 KCNMB1 KCTD16 KDM3B KIAA1191 KIF20A KIF3A KIF4B KLHL3 LARP1 LARS1 LCP2 LEAP2 LECT2 LMAN2 LMNB1 LOX LRRTM2 LSM11 LTC4S LYRM7 MACROH2A1 MAML1 MAPK9 MAT2B MATR3 MED7 MEGF10 MFAP3 MGAT1 MGAT4B MRNIP MRPL22 MSX2 MXD3 MYOT MYOZ3 MZB1 N4BP3 NDFIP1 NDST1 NDUFA2 NEURL1B NEUROG1 NHP2 NIPAL4 NKX2-5 NME5 NMUR2 NOP16 NPM1 NR3C1 NRG2 NSD1 NSG2 NUDCD2 OR2V2 OR2Y1 OR4F16 OR4F29 OR4F3 P4HA2 PAIP2 PANK3 PCBD2 PCDH1 PCDH12 PCDHA1 PCDHA10 PCDHA11 PCDHA12 PCDHA13 PCDHA2 PCDHA3 PCDHA4 PCDHA5 PCDHA6 PCDHA7 PCDHA8 PCDHA9 PCDHAC1 PCDHAC2 PCDHB1 PCDHB10 PCDHB11 PCDHB12 PCDHB13 PCDHB14 PCDHB15 PCDHB16 PCDHB2 PCDHB3 PCDHB4 PCDHB5 PCDHB6 PCDHB7 PCDHB8 PCDHB9 PCDHGA1 PCDHGA10 PCDHGA11 PCDHGA12 PCDHGA2 PCDHGA3 PCDHGA4 PCDHGA5 PCDHGA6 PCDHGA7 PCDHGA8 PCDHGA9 PCDHGB1 PCDHGB2 PCDHGB3 PCDHGB4 PCDHGB5 PCDHGB6 PCDHGB7 PCDHGC3 PCDHGC4 PCDHGC5 PCYOX1L PDE6A PDGFRB PDLIM4 PDLIM7 PFDN1 PFN3 PHAX PHYKPL PITX1 PKD2L2 PLAC8L1 POU4F3 PPARGC1B PPIC PPP1R2B PPP2CA PPP2R2B PRDM6 PRELID1 PRELID2 PROB1 PROP1 PRR16 PRR7 PRRC1 PSD2 PTTG1 PURA PWWP2A RAB24 RACK1 RAD50 RANBP17 RAPGEF6 RARS1 RASGEF1C RBM22 RBM27 REEP2 RELL2 RGS14 RMND5B RNF130 RNF14 RNF145 RNF44 RPL26L1 RPS14 RUFY1 SAP30L SAR1B SCGB3A1 SCGB3A2 SEC24A SFXN1 SGCD SH3PXD2B SH3RF2 SH3TC2 SHROOM1 SIL1 SIMC1 SKP1 SLC12A2 SLC22A4 SLC22A5 SLC23A1 SLC25A2 SLC25A48 SLC26A2 SLC27A6 SLC34A1 SLC35A4 SLC36A1 SLC36A2 SLC36A3 SLC4A9 SLC6A7 SLIT3 SLU7 SMAD5 SMIM3 SNCAIP SNCB SNX2 SNX24 SOWAHA SOX30 SPARC SPATA24 SPDL1 SPINK1 SPINK13 SPINK14 SPINK5 SPINK6 SPINK7 SPINK9 SPMIP10 SPOCK1 SPRY4 SQSTM1 SRA1 SRFBP1 STC2 STING1 STK10 STK32A SYNPO TAF7 TBC1D9B TCERG1 TCF7 TCOF1 TENM2 TGFBI THG1L THOC3 TIFAB TIGD6 TIMD4 TLX3 TMCO6 TMED9 TNFAIP8 TNIP1 TRIM41 TRIM52 TRIM7 TRPC7 TSPAN17 TTC1 TXNDC15 UBE2B UBE2D2 UBLCP1 UBTD2 UIMC1 UNC5A UQCRQ VDAC1 WDR55 WNT8A WWC1 XTBD1 YIPF5 ZBED8 ZCCHC10 ZFP2 ZFP62 ZMAT2 ZNF300 ZNF346 ZNF354A ZNF354B ZNF354C ZNF454 ZNF474 ZNF608 ZNF879
Column: 41408_2022_699_MOESM4_ESM.xlsx-Sheet1-5q33_1
Caption: male patients (Fig. 1C). We further compared our results with TCGA AML (n = 6**7**)  Supplemental Table 7

Genes (27): ADAM8 ADGRA1 BNIP3 CALY CFAP46 CYP2E1 DPYSL4 DUX4 ECHS1 FRG2B FUOM INPP5A JAKMIP3 KNDC1 LRRC27 MTG1 NKX6-2 PAOX PRAP1 PWWP2B SPRN STK32C SYCE1 TUBGCP2 UTF1 VENTX ZNF511
Column: 41408_2022_699_MOESM4_ESM.xlsx-Sheet1-10q26_3
Caption: male patients (Fig. 1C). We further compared our results with TCGA AML (n = 6**7**)  Supplemental Table 7

Genes (67): ACTB ACTG1 AFDN AFF1 AFF3 ALK APP ASH1L ATRX BAG1 BCL2 BCL3 BCL6 BIRC6 CERS2 CHD2 CHST11 COL1A1 COL3A1 DCN DDX5 DDX6 DHX9 EEF1A1 EHMT1 EIF3A ETV6 FCHSD2 FPGS FTL HMGB1 HSP90B1 INTS1 JAK1 KAT6A KRT5 LENG8 MEF2D MLLT6 MTCH1 MTR MYB MYO9B NAP1L1 NPEPPS NSD1 NSD2 NUCB1 PFKFB3 PSMD3 RPL13 SCAF11 SERF2 SETD1B SLC5A3 SLC7A5 SND1 SNX9 SPTBN1 TMEM222 TMSB4X TPM4 TPT1 UBB VIM YY1AP1 ZNF384
Column: 41408_2022_699_MOESM6_ESM.xlsx-FusionCatcher_results-Gene_1_symbol_5end_fusion_partner; 41408_2022_699_MOESM6_ESM.xlsx-FusionCatcher_results-Gene_1_id_5end_fusion_partner
Caption: and successfully validated all detected MYB fusions via FISH (Fig. 1F and Supplementary Fig. **9**)  Supplemental Table 9

Genes (71): ACADVL ACTB ACTG1 AFF3 ALK ARID1B ASH1L BCL2 BCL3 CAPN15 CBFA2T3 CHST11 CIITA COL1A2 COX6C CYBB DDX6 EEF1A1 EEF2 EIF4B EIF4G2 FLNB GINS1 GPAT4 HNRNPA2B1 HSP90B1 HSPA8 IDH2 IFT52 KCNQ5 KMT2A LRP1 MSN MYB MYH9 MYO18B NAGK NME2 NOTCH2 NPM1 NSD2 NUCLEOLIN NUMA1 PAFAH1B2 PALM2AKAP2 PLEKHO1 PNN PTBP1 RAB11FIP1 RAB1B RABL6 RNF213 RPS19 RUNX1 SMC1A SPAST SRSF1 STAT6 TAF15 TMSB4X TNRC18 TPM4 TRIM8 UBR7 VCL VPS35 WARS1 WASF2 WWOX YWHAE YY1AP1
Column: 41408_2022_699_MOESM6_ESM.xlsx-FusionCatcher_results-Gene_2_symbol_3end_fusion_partner
Caption: and successfully validated all detected MYB fusions via FISH (Fig. 1F and Supplementary Fig. **9**)  Supplemental Table 9

Genes (72): ACADVL ACTB ACTG1 AFF3 ALK ARID1B ASH1L BCL2 BCL3 CAPN15 CBFA2T3 CHLSN CHST11 CIITA COL1A2 COX6C CYBB DDX6 EEF1A1 EEF2 EIF4B EIF4G2 FLNB GINS1 GPAT4 HNRNPA2B1 HSP90B1 HSPA8 IDH2 IFT52 KCNQ5 KMT2A LRP1 MSN MYB MYH9 MYO18B NAGK NME2 NOTCH2 NPM1 NSD2 NUCLEOLIN NUMA1 PAFAH1B2 PALM2AKAP2 PLEKHO1 PNN PTBP1 RAB11FIP1 RAB1B RABL6 RNF213 RPS19 RUNX1 SMC1A SPAST SRSF1 STAT6 TAF15 TMSB4X TNRC18 TPM4 TRIM8 UBR7 VCL VPS35 WARS1 WASF2 WWOX YWHAE YY1AP1
Column: 41408_2022_699_MOESM6_ESM.xlsx-FusionCatcher_results-Gene_2_id_3end_fusion_partner
Caption: and successfully validated all detected MYB fusions via FISH (Fig. 1F and Supplementary Fig. **9**)  Supplemental Table 9

Genes (5): ASXL1 IDH1 RUNX1 TET2 TP53
Column: 41408_2022_699_MOESM1_ESM.docx-4-Hugo_Symbol
Caption: BPDCN with sufficient FFPE tissue samples for molecular studies (mean/median age 69.0/74.0 years; range **1**)  Supplemental Material

Genes (9): OR11H12 OR11H2 OR4K2 OR4K5 OR4M1 OR4N2 OR4Q3 POTEG POTEM
Column: 41408_2022_699_MOESM5_ESM.xlsx-gistic_amplifications-14q11_2
Caption: MET, and EZH2 (Fig. 1G and Supplementary Fig. 5 and Supplementary Tables 7 and **8**)  Supplemental Table 8

Genes (41): ADCK5 ARHGAP39 BOP1 C8orf33 C8orf82 CATSPERQ COMMD5 CPSF1 CYC1 DGAT1 EXOSC4 FBXL6 FOXH1 GPAA1 GPT HGH1 HSF1 KIFC2 LRRC14 LRRC24 MAF1 MROH1 PPP1R16A RECQL4 RPL8 SCRT1 SCX SHARPIN SLC33A2 SLC39A4 SLC52A2 TONSL VPS28 WDR97 ZFTRAF1 ZNF16 ZNF250 ZNF251 ZNF34 ZNF517 ZNF7
Column: 41408_2022_699_MOESM5_ESM.xlsx-gistic_amplifications-8q24_3
Caption: MET, and EZH2 (Fig. 1G and Supplementary Fig. 5 and Supplementary Tables 7 and **8**)  Supplemental Table 8

Paper: PMC9253119
